Paper: PMC7414858 (part 9 of 15)
Gene lists read by software from the paper's tables and supplementary files (Rummagene). Names were converted to human gene symbols, whatever the organism studied; row order is not kept.

Column: 41467_2020_17405_MOESM8_ESM.xlsx-BM36_global_KDA-List_of_the_global_KDs_for_the_BM36_gene_BN
Caption: additional brain regions in the MSBB dataset, the superior temporal gyrus (BM22, Supplementary Data **5**)  Supplementary Data 5
Genes (990): AASDHPPT, ABCA5, ABCB8, ABL1, ABLIM2, ACIN1, ACTL6B, ACTR6, ADAM22, ADD3, ADM, AFTPH, AGPS, AHDC1, AHNAK, AKT2, AKTIP, ALDOA, ALG12, ANAPC4, ANK1, ANKH, ANKMY2, ANKRD46, ANO5, ANO6, ANXA5, ANXA6, ANXA7, AP1M1, AP2A1, AP2M1, AP3B2, AP3M2, APBA1, APBA3, APBB1, APPL1, ARF5, ARHGAP23, ARHGAP32, ARHGDIG, ARHGEF1, ARHGEF10L, ARHGEF17, ARHGEF40, ARHGEF9, ARL14EP, ARL5B, ARPC1B, ATAD1, ATAD2B, ATF2, ATF7, ATG5, ATL2, ATM, ATN1, ATOH8, ATP10D, ATP13A1, ATP13A2, ATP13A4, ATP1A1, ATP2B2, ATP5F1A, ATP5F1C, ATP5ME, ATP5MG, ATP5MK, ATP5PB, ATP5PD, ATP6AP1, ATP6AP2, ATP6V0B, ATP6V0C, ATP6V1A, ATP6V1B2, ATP6V1C1, ATP6V1E1, ATR, ATXN7L3, ATXN7L3B, AZIN1, B4GALT6, BABAM1, BAG4, BAZ1A, BAZ2B, BCL6, BDH1, BDP1, BEX3, BEX5, BIRC6, BMP2K, BMPR2, BNIP2, BRD4, BRSK1, BSCL2, BTBD10, BTBD8, BTF3L4, C11orf58, C1QB, C1QL3, C1QTNF4, C2CD5, C3, CAB39, CABP1, CACNA1A, CACNB1, CACNB2, CACYBP, CALM2, CALM3, CAMK2D, CAMKK2, CAMSAP2, CAMSAP3, CAND1, CAPS, CAPZA2, CARD8, CARNS1, CCDC152, CCDC180, CCDC57, CCDC66, CCDC91, CCNC, CCNDBP1, CCSER2, CCT3, CCT4, CCT5, CCT8, CD14, CD44, CD68, CDC27, CDC42, CDC42SE2, CDC5L, CDC73, CDH23, CDH8, CDK14, CDK2AP1, CDK5R1, CDK5R2, CDKL5, CEND1, CFAP54, CFAP69, CGNL1, CHCHD2, CHD1, CHD5, CHL1, CHMP5, CHN1, CHRM3, CISD1, CIT, CIZ1, CLASP2, CLCN7, CLIC1, CLIP3, CLMN, CLSTN3, CLTB, CLTC, CMPK1, CMTM6, CNOT12, CNOT3, CNOT7, CNP, CNST, CNTN2, COG6, COL4A2, COL4A5, COPG1, COPS2, COPS4, COX14, COX6A1, COX6B1, COX6C, COX7A2, COXFA4, CPT1B, CRB1, CRBN, CREBBP, CRYBG3, CSF1R, CSNK1D, CSRNP3, CUL5, CUTA, CYB5R3, CYBRD1, DAG1, DCTN2, DCTN5, DCUN1D4, DDR1, DDX1, DDX24, DEK, DENND4A, DENND4B, DGKZ, DHX32, DHX36, DIP2B, DIRAS1, DLD, DLG3, DLGAP1, DLGAP4, DLL1, DMPK, DMTN, DMXL1, DMXL2, DNAH1, DNAJA2, DNAJB14, DNAJC18, DNM1, DNM2, DOCK1, DOCK2, DOP1A, DPF2, DPP4, DPP8, DPY19L4, DSCAML1, DTX3L, DVL1, DYNC1I1, DYNC1I2, DYNC2LI1, EBNA1BP2, EDEM3, EDF1, EEF1A2, EFCAB13, EFCAB7, EFR3A, EHD3, EHMT1, EID2B, EIF1AX, EIF4A2, EIF4G2, ELAVL3, ELFN2, ELOB, ELOVL5, EML3, ENC1, ENO2, ENPP2, ENPP4, EPDR1, EPRS1, ERBB3, ERBIN, ERGIC2, ESD, ESRRG, EXOC1, EXOC5, EXOC6, FAF1, FAM135A, FAM162A, FAM169A, FAM193A, FAM222A, FAM234B, FARSA, FARSB, FASTKD1, FBXL2, FBXO11, FBXO28, FBXO3, FEM1B, FGF12, FH, FIS1, FMN1, FMNL2, FNBP1, FOLH1, FOXN2, FOXO4, FRMD4B, FRYL, FUT5, G3BP2, GAA, GABARAPL1, GABBR2, GABPA, GABRA1, GABRA4, GABRB2, GAD1, GAD2, GAK, GALNT1, GALNT9, GAS2L1, GATC, GBA2, GDAP1, GDI2, GFAP, GFM2, GFOD2, GGA1, GIGYF1, GLO1, GLRB, GLT1D1, GLTP, GNA11, GNG2, GNG3, GNL3, GOLIM4, GOT1, GPD1L, GPRASP2, GPRC5B, GRAMD1B, GRAMD2B, GRIA2, GRIK5, GRM1, GRM5, GSK3B, GSS, GTF2H1, GUCY1B1, HACE1, HAPLN4, HCFC2, HCN2, HDAC4, HDAC7, HECTD1, HECTD4, HECW1, HIC2, HILPDA, HIP1, HIP1R, HIVEP3, HLA-DRA, HLTF, HMGCLL1, HMOX2, HNRNPC, HNRNPH2, HPCAL4, HSDL1, HSF1, HSPA12A, HSPA8, HTT, HYCC2, ICA1L, ICE2, IFI16, IFI30, IGBP1, IGF1R, IL4R, INPP5D, INTS1, IP6K3, IPO7, IQSEC3, IRF5, IRF7, IRS1, ISCA1, ITFG1, ITGA10, ITGA2, ITGB2, ITGB5, ITPKB, JAM3, JMJD6, JMJD7-PLA2G4B, KALRN, KANK2, KAT2B, KCNA2, KCNB1, KCNC1, KCNH3, KCNIP4, KCNJ10, KCNJ4, KCNQ5, KDM4B, KIAA0408, KIAA0513, KIAA1549L, KIF17, KIF1C, KIFC2, KLC2, KLF15, KLHDC3, KMT2B, KPNA5, KRR1, KRT222, KTN1, LAIR1, LAMP2, LAMTOR3, LDB2, LDLRAP1, LENG8, LIMK2, LINGO2, LLGL1, LMBRD1, LMBRD2, LMNA, LMTK1, LMTK2, LMTK3, LPAR6, LRCH4, LRP1, LRP10, LRPAP1, LRPPRC, LRRC7, LRRN3, LRRTM4, LSS, LTBP3, LYSMD2, LZTFL1, LZTR1, MADD, MAFF, MAGT1, MAN2C1, MANEA, MAP1LC3A, MAP2K4, MAP4K3, MAP4K5, MAP9, MAPK10, MAPK12, MAPK9, MAPKAPK2, MAPKBP1, MATR3, MDH1, MDM4, MEGF10, MEGF8, MGRN1, MIB2, MICAL3, MINDY1, MINDY3, MLC1, MLLT6, MLXIP, MOAP1, MON2, MORF4L2, MOSMO, MPST, MPV17L, MROH1, MRPL35, MRPS21, MRPS27, MSH2, MSI2, MSN, MTCL1, MTMR6, MTPN, MTREX, MTSS2, MTUS1, MYCBP2, MYL12A, MYO10, MYO15B, MYO18A, MYO5A, MYO6, MYPOP, MYSM1, MZF1, NAA30, NACC2, NAE1, NAGA, NARS1, NBEAL1, NCKAP1L, NCKAP5L, NCKIPSD, NCOR2, NCR3LG1, NDFIP1, NDFIP2, NDOR1, NDRG4, NDUFA11, NDUFA13, NDUFA9, NDUFAF4, NDUFB3, NDUFS1, NDUFS3, NDUFV1, NECAP1, NEDD4, NEK3, NELL2, NEURL1, NFE2L2, NFE2L3, NFIA, NFU1, NGRN, NHSL1, NIPBL, NIPSNAP1, NIPSNAP3A, NKTR, NLGN2, NME1, NOC2L, NOTCH1, NOTCH3, NPC1, NPHP4, NPM1, NPTXR, NRXN1, NSF, NUDT12, NUDT21, OAT, OAZ1, OGFOD3, OGT, OLA1, OPCML, ORC3, ORC5, OSBPL8, OXR1, P4HB, PACS2, PAFAH1B1, PAK3, PANK3, PAPOLA, PAQR3, PARD3, PARD3B, PARP4, PCGF5, PCMT1, PCMTD1, PCNP, PCNX3, PCSK1N, PCYOX1L, PDGFRB, PDLIM5, PDP1, PEAR1, PELI3, PGGHG, PGM2L1, PHACTR1, PHF14, PHF2, PHF20L1, PHF3, PHIP, PHLDB1, PHRF1, PI4KA, PIDD1, PIEZO1, PIGK, PIN1, PIP4K2A, PIP5K1C, PITPNM2, PKM, PLA2G4B, PLCB2, PLCG2, PLD1, PLD3, PLEC, PLEKHB2, PLEKHG3, PLEKHH1, PLLP, PLOD1, PLP1, PLPPR4, PLSCR1, PLXNB1, PMS2, PNKD, PNMA2, PNMA8A, PNPLA2, PNPLA6, POGLUT3, POLK, POLR2B, POLR2K, PPA1, PPFIA3, PPFIA4, PPIG, PPP1CC, PPP1R2, PPP2R1B, PPP2R5D, PPP2R5E, PPP6C, PPWD1, PREX1, PRKAA2, PRKAR1A, PRKAR1B, PRKAR2B, PRKCB, PRKCE, PRKCI, PRKCSH, PRKX, PRPF19, PRR5L, PRRC2A, PSD, PSMA1, PSMA2, PSMA5, PSMB4, PSMB5, PSMC2, PSMD1, PSMD10, PSMD13, PSMD4, PTEN, PTER, PTGES2, PTGES3L-AARSD1, PTPRC, PTPRN, PTPRR, PTRH2, QKI, RAB11A, RAB11FIP5, RAB27B, RAB33B, RAB3A, RAB6A, RABGAP1L, RABL6, RALGAPA1, RANBP6, RAPGEF2, RARS1, RBFOX1, RBFOX2, RBM14, RBM18, RCAN2, RCHY1, RDX, REEP2, REEP3, REEP5, RELA, RELL2, REPS2, REV3L, RFK, RFPL1, RGL4, RGS3, RGS4, RHOC, RNF11, RNF157, RNF187, RO60, ROS1, RPL37A, RPL7, RPL9, RTN1, RTN3, RTN4, RUNDC3A, RUSC2, SACM1L, SAFB2, SAR1A, SARM1, SATB2, SBNO1, SBNO2, SCAF11, SCAMP1, SCAMP2, SCAMP4, SCFD1, SCN1A, SCN1B, SCN3B, SCOC, SCUBE3, SDHB, SEC62, SEL1L, SELENOF, SELENOI, SELENOT, SEPTIN10, SERPINA3, SERPINH1, SETD1B, SGK2, SGTB, SH2B1, SH3GL2, SH3GLB1, SH3TC1, SH3TC2, SHANK3, SKI, SKIC3, SLC12A4, SLC16A3, SLC22A17, SLC22A24, SLC22A25, SLC25A1, SLC25A4, SLC25A46, SLC30A9, SLC39A10, SLC3A1, SLC41A3, SLC44A1, SLC44A2, SLC4A10, SLC8B1, SLCO2B1, SLFN12, SMAD5, SMARCAD1, SMG9, SNAI3, SNAP23, SNAP25, SNAP91, SNAPC4, SNRK, SNRPN, SNX14, SNX17, SNX33, SNX4, SOCS3, SORBS3, SOWAHC, SOX10, SOX9, SP100, SPART, SPATA13, SPCS3, SPIN1, SPOPL, SPPL2B, SRGN, SRP54, SRP9, SRRM3, SSPN, STAG2, STAM2, STAT3, STAT4, STAU2, STK33, STOML1, STON2, STRBP, STUB1, STX12, STXBP1, STXBP3, SUB1, SUCLA2, SULT4A1, SUN2, SV2A, SV2B, SYMPK, SYN1, SYNGR1, SYNJ1, SYT1, SYT16, SYT5, SZT2, TAGLN3, TARBP1, TAX1BP1, TBC1D17, TBC1D24, TBL1XR1, TCP1, TGFA, THRB, TJP1, TJP2, TLN1, TMBIM1, TMC6, TMED2, TMEM106B, TMEM129, TMEM130, TMEM140, TMEM151B, TMEM167A, TMEM183A, TMEM259, TMEM59L, TMEM63A, TMEM63B, TMX3, TNFRSF14, TNFRSF1A, TNFRSF1B, TNRC18, TOLLIP, TOM1L2, TP53INP1, TPI1, TRAF7, TRAM1, TRAPPC11, TRIM13, TRIM36, TRIM56, TRIM62, TRIOBP, TRPC1, TRPS1, TSC2, TSPAN15, TSPYL1, TTBK1, TTBK2, TTYH2, TUBGCP6, TUT4, TXN, TXNDC16, TYK2, U2AF2, UACA, UBA3, UBA5, UBE2D3, UBE2E1, UBE2K, UBE2V2, UBE2W, UBL4A, UBQLN1, UBR3, UFM1, UGGT2, UGT8, UPF1, UQCR10, UQCRB, UQCRC1, UQCRH, UQCRQ, USP11, USP21, USP33, USP40, USP5, USP8, USP9X, VAPA, VCP, VCPIP1, VDAC1, VDAC2, VPS13A, VPS13C, VPS33B, VPS37A, VPS45, VTA1, VWA5B2, WDR26, WDR3, WDR47, WDR49, WDR90, WWTR1, XPO4, XRCC5, XRCC6, YAP1, YBX1, YBX3, YES1, YJEFN3, YOD1, YTHDC2, YTHDF3, YWHAZ, ZBED6, ZC3H11A, ZC3H15, ZC3H7B, ZCCHC24, ZDHHC17, ZFAND1, ZFHX2, ZFP36, ZFTRAF1, ZHX3, ZMIZ2, ZNF142, ZNF248, ZNF25, ZNF276, ZNF335, ZNF423, ZNF552, ZNF586, ZNF621, ZNF638, ZNF644, ZNF783, ZNF814, ZSWIM8, ZYG11B

Column: 41467_2020_17405_MOESM8_ESM.xlsx-BM36_global_KDA-Unnamed_1
Caption: additional brain regions in the MSBB dataset, the superior temporal gyrus (BM22, Supplementary Data **5**)  Supplementary Data 5
Genes (984): AASDHPPT, ABCA5, ABCB8, ABL1, ABLIM2, ACIN1, ACTL6B, ACTR6, ADAM22, ADD3, ADM, AFTPH, AGPS, AHDC1, AHNAK, AKT2, AKTIP, ALDOA, ALG12, ANAPC4, ANK1, ANKH, ANKMY2, ANKRD46, ANO5, ANO6, ANXA5, ANXA6, ANXA7, AP1M1, AP2A1, AP2M1, AP3B2, AP3M2, APBA1, APBA3, APBB1, APPL1, ARF5, ARHGAP32, ARHGDIG, ARHGEF1, ARHGEF10L, ARHGEF17, ARHGEF40, ARHGEF9, ARL14EP, ARL5B, ARPC1B, ATAD1, ATAD2B, ATF2, ATF7, ATG5, ATL2, ATM, ATN1, ATOH8, ATP10D, ATP13A1, ATP13A2, ATP13A4, ATP1A1, ATP2B2, ATP5F1A, ATP5F1C, ATP5ME, ATP5MG, ATP5MK, ATP5PB, ATP5PD, ATP6AP1, ATP6AP2, ATP6V0B, ATP6V0C, ATP6V1A, ATP6V1B2, ATP6V1C1, ATP6V1E1, ATR, ATXN7L3, ATXN7L3B, AZIN1, B4GALT6, B4GAT1, BABAM1, BAG4, BAZ1A, BAZ2B, BCL6, BDH1, BDP1, BEX3, BEX5, BIRC6, BMP2K, BMPR2, BNIP2, BRD4, BRSK1, BSCL2, BTBD10, BTF3L4, C11orf58, C1QB, C1QL3, C1QTNF4, C2CD5, C3, CAB39, CABP1, CACNA1A, CACNB1, CACNB2, CACYBP, CALM2, CALM3, CAMK2D, CAMKK2, CAMSAP2, CAMSAP3, CAND1, CAPS, CAPZA2, CARD8, CARNS1, CCDC152, CCDC180, CCDC57, CCDC66, CCDC91, CCNC, CCNDBP1, CCSER2, CCT3, CCT4, CCT5, CCT8, CD14, CD44, CD68, CDC27, CDC42, CDC42SE2, CDC5L, CDC73, CDH23, CDH8, CDK14, CDK2AP1, CDK5R1, CDK5R2, CDKL5, CEND1, CFAP54, CFAP69, CGNL1, CHCHD2, CHD1, CHD5, CHL1, CHMP5, CHN1, CHRM3, CISD1, CIT, CIZ1, CLASP2, CLCN7, CLIC1, CLIP3, CLMN, CLSTN3, CLTB, CLTC, CMPK1, CMTM6, CNOT12, CNOT3, CNOT7, CNP, CNST, CNTN2, COG6, COL4A2, COL4A5, COPG1, COPS2, COPS4, COX14, COX6A1, COX6B1, COX6C, COX7A2, COXFA4, CPT1B, CRB1, CRBN, CREBBP, CRYBG3, CSF1R, CSNK1D, CSRNP3, CUL5, CUTA, CYB5R3, CYBRD1, DAG1, DCTN2, DCTN5, DCUN1D4, DDR1, DDX1, DDX24, DEK, DENND4A, DENND4B, DGKZ, DHX32, DHX36, DIP2B, DIRAS1, DLD, DLG3, DLGAP1, DLGAP4, DLL1, DMPK, DMTN, DMXL1, DMXL2, DNAH1, DNAJA2, DNAJB14, DNAJC18, DNM1, DNM2, DOCK1, DOCK2, DOP1A, DPF2, DPP4, DPP8, DPY19L4, DSCAML1, DTX3L, DVL1, DYNC1I1, DYNC1I2, DYNC2LI1, EBNA1BP2, EDEM3, EDF1, EEF1A2, EFCAB13, EFCAB7, EFR3A, EHD3, EHMT1, EID2B, EIF1AX, EIF4A2, EIF4G2, ELAVL3, ELFN2, ELOB, ELOVL5, EML3, ENC1, ENO2, ENPP2, ENPP4, EPDR1, EPRS1, ERBB3, ERBIN, ERGIC2, ESD, ESRRG, EXOC1, EXOC5, EXOC6, FAF1, FAM135A, FAM162A, FAM169A, FAM193A, FAM222A, FAM234B, FARSA, FARSB, FASTKD1, FBXL2, FBXO11, FBXO28, FBXO3, FEM1B, FGF12, FH, FIS1, FMN1, FMNL2, FNBP1, FOLH1, FOXN2, FOXO4, FRMD4B, FRYL, FUT5, G3BP2, GAA, GABARAPL1, GABBR2, GABPA, GABRA1, GABRA4, GABRB2, GAD1, GAD2, GAK, GALNT1, GALNT9, GAS2L1, GBA2, GDAP1, GDI2, GFAP, GFM2, GFOD2, GGA1, GIGYF1, GLO1, GLRB, GLT1D1, GLTP, GNA11, GNG2, GNG3, GNL3, GOLIM4, GOT1, GPD1L, GPRASP2, GPRC5B, GRAMD1B, GRAMD2B, GRIA2, GRIK5, GRM1, GRM5, GSK3B, GSS, GTF2H1, GUCY1B1, HACE1, HAPLN4, HCFC2, HCN2, HDAC4, HDAC7, HECTD1, HECTD4, HECW1, HIC2, HILPDA, HIP1, HIP1R, HIVEP3, HLA-DRA, HLTF, HMGCLL1, HMOX2, HNRNPC, HNRNPH2, HPCAL4, HSDL1, HSF1, HSPA12A, HSPA8, HTT, HYCC2, ICA1L, ICE2, IFI16, IFI30, IGBP1, IGF1R, IL4R, INPP5D, INTS1, IP6K3, IPO7, IQSEC3, IRF5, IRF7, IRS1, ISCA1, ITFG1, ITGA10, ITGA2, ITGB2, ITGB5, ITPKB, JAM3, JMJD6, JMJD7-PLA2G4B, KALRN, KANK2, KAT2B, KCNA2, KCNB1, KCNC1, KCNH3, KCNIP4, KCNJ10, KCNJ4, KCNQ5, KDM4B, KIAA0408, KIAA0513, KIAA1549L, KIF17, KIF1C, KIFC2, KLC2, KLF15, KLHDC3, KPNA5, KRR1, KRT222, KTN1, LAIR1, LAMP2, LAMTOR3, LDB2, LDLRAP1, LENG8, LIMK2, LINGO2, LLGL1, LMBRD1, LMBRD2, LMNA, LMTK1, LMTK2, LMTK3, LOC124900286, LPAR6, LRCH4, LRP1, LRP10, LRPAP1, LRPPRC, LRRC7, LRRN3, LRRTM4, LSS, LTBP3, LYSMD2, LZTFL1, LZTR1, MADD, MAFF, MAGT1, MAN2C1, MANEA, MAP1LC3A, MAP2K4, MAP4K3, MAP4K5, MAP9, MAPK10, MAPK12, MAPK9, MAPKAPK2, MAPKBP1, MATR3, MDH1, MDM4, MEGF10, MEGF8, MGRN1, MIB2, MICAL3, MINDY1, MINDY3, MLC1, MLXIP, MOAP1, MON2, MORF4L2, MOSMO, MPST, MROH1, MRPL35, MRPS27, MSH2, MSI2, MSN, MTCL1, MTMR6, MTPN, MTREX, MTSS2, MTUS1, MYCBP2, MYL12A, MYO10, MYO15B, MYO18A, MYO5A, MYO6, MYPOP, MYSM1, MZF1, NAA30, NACC2, NAE1, NAGA, NARS1, NBEAL1, NCKAP1L, NCKAP5L, NCKIPSD, NCOR2, NCR3LG1, NDFIP1, NDFIP2, NDOR1, NDRG4, NDUFA11, NDUFA13, NDUFA9, NDUFAF4, NDUFB3, NDUFS1, NDUFS3, NDUFV1, NECAP1, NEDD4, NEK3, NELL2, NEURL1, NFE2L2, NFE2L3, NFIA, NFU1, NGRN, NHSL1, NIPBL, NIPSNAP1, NIPSNAP3A, NKTR, NLGN2, NME1, NOC2L, NOTCH1, NOTCH3, NPC1, NPHP4, NPIPB13, NPM1, NPTXR, NRXN1, NSF, NUDT12, NUDT21, OAT, OAZ1, OGFOD3, OGT, OLA1, OPCML, ORC3, ORC5, OSBPL8, OXR1, P4HB, PACS2, PAFAH1B1, PAK3, PANK3, PAPOLA, PAQR3, PARD3, PARD3B, PARP4, PCGF5, PCMT1, PCMTD1, PCNP, PCNX3, PCSK1N, PCYOX1L, PDGFRB, PDLIM5, PDP1, PEAR1, PELI3, PGGHG, PGM2L1, PHACTR1, PHF14, PHF2, PHF20L1, PHF3, PHIP, PHLDB1, PHRF1, PI4KA, PIDD1, PIEZO1, PIGK, PIN1, PIP4K2A, PIP5K1C, PITPNM2, PKM, PLA2G4B, PLCB2, PLCG2, PLD1, PLD3, PLEC, PLEKHB2, PLEKHG3, PLEKHH1, PLLP, PLOD1, PLP1, PLPPR4, PLSCR1, PLXNB1, PMS2, PNKD, PNMA2, PNMA8A, PNPLA2, PNPLA6, POGLUT3, POLK, POLR2B, POLR2K, PPA1, PPFIA3, PPFIA4, PPIG, PPP1CC, PPP1R2, PPP2R1B, PPP2R5D, PPP2R5E, PPP6C, PPWD1, PREX1, PRKAA2, PRKAR1A, PRKAR1B, PRKAR2B, PRKCB, PRKCE, PRKCI, PRKCSH, PRKX, PRPF19, PRR5L, PRRC2A, PSD, PSMA1, PSMA2, PSMA5, PSMB4, PSMB5, PSMC2, PSMD1, PSMD10, PSMD13, PSMD4, PTEN, PTER, PTGES2, PTGES3L-AARSD1, PTPRC, PTPRN, PTPRR, PTRH2, QKI, RAB11A, RAB11FIP5, RAB27B, RAB33B, RAB3A, RAB6A, RABGAP1L, RABL6, RALGAPA1, RANBP6, RAPGEF2, RARS1, RBFOX1, RBFOX2, RBM14, RBM18, RCAN2, RCHY1, RDX, REEP2, REEP3, REEP5, RELA, RELL2, REPS2, REV3L, RFK, RFPL1, RGL4, RGS3, RGS4, RHOC, RNF11, RNF157, RNF187, RO60, ROS1, RPL37A, RPL7, RPL9, RTN1, RTN3, RTN4, RUNDC3A, RUSC2, SACM1L, SAFB2, SAR1A, SARM1, SATB2, SBNO1, SBNO2, SCAF11, SCAMP1, SCAMP2, SCAMP4, SCFD1, SCN1A, SCN1B, SCN3B, SCOC, SCUBE3, SDHB, SEC62, SEL1L, SELENOF, SELENOI, SELENOT, SEPTIN10, SERPINA3, SERPINH1, SETD1B, SGK2, SGTB, SH2B1, SH3GL2, SH3GLB1, SH3TC1, SH3TC2, SHANK3, SKI, SKIC3, SLC12A4, SLC16A3, SLC22A17, SLC22A24, SLC22A25, SLC25A1, SLC25A4, SLC25A46, SLC30A9, SLC39A10, SLC3A1, SLC41A3, SLC44A1, SLC44A2, SLC4A10, SLC8B1, SLCO2B1, SLFN12, SMAD5, SMARCAD1, SMG9, SNAI3, SNAP23, SNAP25, SNAP91, SNAPC4, SNRK, SNRPN, SNX14, SNX17, SNX33, SNX4, SOCS3, SORBS3, SOWAHC, SOX10, SOX9, SP100, SPART, SPATA13, SPCS3, SPIN1, SPOPL, SPPL2B, SRGN, SRP54, SRP9, SRRM3, SSPN, STAG2, STAM2, STAT3, STAT4, STAU2, STK33, STOML1, STON2, STRBP, STUB1, STX12, STXBP1, STXBP3, SUB1, SUCLA2, SULT4A1, SUN2, SV2A, SV2B, SYMPK, SYN1, SYNGR1, SYNJ1, SYT1, SYT16, SYT5, SZT2, TAGLN3, TARBP1, TAX1BP1, TBC1D17, TBL1XR1, TCP1, TGFA, THRB, TJP1, TJP2, TLN1, TMBIM1, TMC6, TMED2, TMEM106B, TMEM129, TMEM130, TMEM140, TMEM151B, TMEM167A, TMEM183A, TMEM259, TMEM59L, TMEM63A, TMEM63B, TMX3, TNFRSF14, TNFRSF1A, TNFRSF1B, TNRC18, TOLLIP, TOM1L2, TP53INP1, TPI1, TRAF7, TRAM1, TRAPPC11, TRIM13, TRIM36, TRIM56, TRIM62, TRIOBP, TRPC1, TRPS1, TSC2, TSPAN15, TSPYL1, TTBK1, TTBK2, TTYH2, TUBGCP6, TUT4, TXN, TXNDC16, TYK2, U2AF2, UACA, UBA3, UBA5, UBE2D3, UBE2E1, UBE2K, UBE2V2, UBE2W, UBL4A, UBQLN1, UBR3, UFM1, UGGT2, UGT8, UPF1, UQCR10, UQCRB, UQCRC1, UQCRH, UQCRQ, USP11, USP21, USP33, USP40, USP5, USP8, USP9X, VAPA, VCP, VCPIP1, VDAC1, VDAC2, VPS13A, VPS13C, VPS33B, VPS37A, VPS45, VTA1, VWA5B2, WDR26, WDR3, WDR47, WDR49, WDR90, WWTR1, XPO4, XRCC5, XRCC6, YAP1, YBX1, YBX3, YES1, YOD1, YTHDC2, YTHDF3, YWHAZ, ZBED6, ZC3H11A, ZC3H15, ZC3H7B, ZCCHC24, ZDHHC17, ZFAND1, ZFHX2, ZFP36, ZFTRAF1, ZHX3, ZMIZ2, ZNF142, ZNF248, ZNF25, ZNF276, ZNF335, ZNF423, ZNF552, ZNF586, ZNF621, ZNF638, ZNF644, ZNF783, ZNF814, ZSWIM8, ZYG11B

Column: 41467_2020_17405_MOESM8_ESM.xlsx-ROSMAP_DE_braaksc-Unnamed_1
Caption: additional brain regions in the MSBB dataset, the superior temporal gyrus (BM22, Supplementary Data **5**)  Supplementary Data 5
Genes (38): ADAM8, ALDH1L2, APLN, B3GALNT1, CABLES2, CABP4, CHD4, CHRNG, DDX39A, EEF1AKMT2, FAM181A, FANCC, GFAP, HEXIM1, HOMER3, L3MBTL1, LDLRAD3, LRP2BP, MDK, MYCBPAP, NFS1, PAF1, PCYT1A, PKD1L1, PROB1, RABEP2, RANBP10, RFLNB, ROR2, SEC31A, SGF29, SLC25A18, SLC4A11, SLC6A9, SUPT7L, XKR8, ZNF385A, ZNF736

Column: 41467_2020_17405_MOESM8_ESM.xlsx-ROSMAP_DE_ceradsc_defvsctl-Unnamed_1
Caption: additional brain regions in the MSBB dataset, the superior temporal gyrus (BM22, Supplementary Data **5**)  Supplementary Data 5
Genes (1073): A2ML1, AARS2, ABCA2, ABCB9, ABCD1, ABL1, ACP1, ACSL1, ACTG1, ACTR10, ACTR6, ADAM32, ADAM33, ADAMTS2, ADAMTSL3, ADGRF3, ADIPOR2, ADORA1, AGAP1, AGFG2, AHNAK, AIF1L, AIG1, AK4, AKAP19, AKAP8, AKR1E2, ALDH1L2, ALDH5A1, ALDH6A1, ALG13, ALOX15B, AMD1, AMER2, AMOTL2, ANGPT1, ANKRD24, ANKRD30B, ANKRD40, ANLN, ANXA9, AP4B1, AP4S1, APBB2, APBB3, APLN, APLNR, APOBR, AQP1, AQP6, ARAP1, ARAP2, ARHGAP17, ARHGAP21, ARHGAP23, ARHGEF10L, ARHGEF37, ARHGEF40, ARID1A, ARID3B, ARK2C, ARL3, ARL6IP1, ARMC3, ARRDC2, ARSL, ASXL1, ASXL2, ATF7IP2, ATOX1, ATP5IF1, ATP5MC2, ATP5MF, ATP5MG, ATP5MJ, ATP5PB, ATP6V1D, ATP6V1G1, ATP6V1H, ATPAF1, ATXN1L, B3GALNT1, B3GAT3, B3GNT2, BATF3, BAZ1B, BAZ2A, BCL2L1, BDH1, BEX2, BEX3, BEX4, BLZF1, BOLA3, BPTF, BRD10, BRD3, BRPF3, BRWD1, BTF3L4, C11orf58, C19orf18, C1QTNF3, C1orf50, C2, C20orf203, C20orf204, C4B, C8orf58, CA5A, CAB39L, CALD1, CALR, CAPRIN2, CARD11, CASC3, CASP9, CASZ1, CATSPERG, CAVIN1, CBX5, CCDC149, CCDC160, CCDC69, CCDC97, CCKBR, CCNC, CCP110, CCPG1, CCS, CCT6A, CD44, CDC42EP1, CDCA8, CDH19, CDK18, CDK19, CDO1, CDV3, CEACAM1, CEBPZOS, CENPO, CEP43, CERS1, CES4A, CFAP221, CFAP69, CHCHD1, CHCHD10, CHCHD2, CHCHD7, CHD4, CHD7, CHID1, CHN2, CHP1, CHRAC1, CHRNA2, CHST6, CHUK, CIC, CINP, CIPC, CISD1, CIZ1, CLASRP, CLCA4, CLCN7, CLDND1, CLEC5A, CLIP2, CLMN, CMPK1, CMTM3, CMTM4, CNKSR3, CNNM3, CNOT12, CNOT9, CNTN2, COA3, COA4, COBL, COG1, COL21A1, COL26A1, COL6A2, COL7A1, COPS8, CORO1C, COX10, COX18, COX6B1, COX7B, CPAMD8, CPM, CPPED1, CPQ, CRB2, CREBBP, CREBL2, CRELD2, CRH, CRTAP, CRYBG3, CSAD, CSKMT, CSRP1, CST3, CSTF3, CTCF, CTF1, CTNND2, CTSB, CTXN1, CUEDC1, CXCR4, CXXC1, CYB561A3, CYCS, CYTH1, CYTL1, DAB2IP, DCAF1, DCAF12, DCDC1, DCHS2, DCPS, DCTN3, DDAH2, DDB2, DDX23, DDX39A, DDX3X, DEK, DENND11, DENND2A, DENND5A, DERL3, DESI1, DHRS7, DHX38, DIO3, DIP2B, DIPK2A, DIXDC1, DLC1, DMAC1, DNAAF11, DNAJB11, DNAJC18, DNAJC19, DNAJC24, DNM2, DOCK1, DOCK5, DOCK6, DPH2, DPYSL3, DRG1, DSCAML1, DUSP10, DUSP16, DUSP28, DYNC1LI2, DYNC2LI1, DYNLT2B, DZANK1, E2F6, EARS2, EBF4, ECE1, ECHS1, EDIL3, EFR3B, EGLN1, EHHADH, EID2B, EIF2B1, EIF2S3, EIF3I, EIF3M, ELN, ELOC, ELP2, EMC1, EMC3, EML6, EMP3, ENAH, ENOX2, EP300, EPCIP, ERBB3, ERBIN, ERF, ERI3, ERMN, EVL, EXOSC7, EZR, F10, FA2H, FAM107B, FAM124A, FAM13B, FAM13C, FAM162A, FAM171A1, FAM222A, FANCC, FANCE, FBXL3, FBXO2, FCF1, FCHO1, FCHSD2, FGGY, FHAD1, FHIP1B, FLII, FMNL2, FNIP2, FOXC2, FOXJ1, FOXN3, FOXO4, FRAT1, FRMD4B, FRYL, FURIN, FZD9, G3BP1, GAB1, GALNT1, GALNT6, GAREM2, GARIN5A, GCC1, GCKR, GEM, GFAP, GHITM, GIGYF2, GIPC2, GIPR, GIT1, GLI1, GNG4, GNMT, GOLGB1, GOLM1, GOLPH3, GORAB, GPALPP1, GPC4, GPCPD1, GPER1, GPR26, GPR37, GPRASP1, GPX3, GRID1, GRIK1, GSR, GSTA4, GSTK1, GTF2H3, H1-0, H2AZ2, HARBI1, HAX1, HCFC1, HEMK1, HEXIM1, HEY2, HIGD1A, HIGD1B, HIKESHI, HIP1, HIPK1, HIPK2, HIRIP3, HMBOX1, HMCN2, HMG20B, HMGN1, HMGN2, HNRNPH2, HOMER3, HOPX, HPRT1, HSD17B12, HSP90AB1, HSP90B1, HSPA2, HSPA4L, HSPA9, HUNK, HUWE1, IAH1, IARS1, ICAM5, IFT20, IFT25, IGFBP5, IL36R, IMMP2L, IMP4, INO80, INPPL1, INSR, INSYN2A, INTS3, INTU, IP6K2, IP6K3, IQCC, IQGAP1, IQGAP3, ISYNA1, ITGA11, ITGAX, ITGB5, ITIH5, ITPKB, ITPRID2, IVD, IZUMO4, JADE2, JADE3, JUP, KANK2, KANSL1, KAT6A, KATNBL1, KCNJ10, KCNJ16, KCNN3, KDM3B, KEAP1, KGD4, KIAA0232, KIAA0753, KIAA1958, KIF13A, KIF13B, KIF19, KIF1B, KIF5B, KLF13, KLF3, KLHL32, KMT2D, KRABD5, KREMEN2, KTN1, L2HGDH, LAMA2, LAMP2, LAMTOR4, LAMTOR5, LARP6, LCA5, LDLRAD3, LDLRAP1, LETM2, LETMD1, LGI2, LIAS, LIMCH1, LIMD2, LLGL1, LMO3, LMTK1, LONP2, LRATD2, LRP2BP, LRRC1, LRTOMT, LSM5, LSP1, LTBP2, LTF, LYPD6B, LYRM1, LYRM7, LZTS2, MAD2L1, MAN2A1, MAN2A2, MAN2B1, MANBAL, MAP1LC3A, MAP2K7, MAP3K13, MAP3K3, MAP4K4, MAP4K5, MAP6D1, MAP7, MARCHF8, MARCKS, MATCAP1, MCM7, MCMDC2, MCTS1, MDGA1, MDK, MDM2, ME2, MEAK7, MECR, MED10, MED12, MED29, MEGF9, MEIS3, MEPCE, MEST, MICALL1, MICOS13, MICU3, MID1IP1, MITF, MKNK1, MLANA, MLH1, MLYCD, MMEL1, MNAT1, MOB3B, MOV10L1, MOXD1, MPPED2, MPV17, MPV17L2, MRAS, MRGPRF, MRM1, MRPL3, MRPL30, MRPL57, MRPS10, MRPS16, MRPS21, MRPS22, MRPS25, MS4A14, MSH6, MSL2, MSLN, MSR1, MSRB3, MT1F, MTCL2, MTF1, MTG1, MTMR10, MTSS2, MUC3A, MVB12A, MVB12B, MXI1, MYCBPAP, MYH3, MYL7, MYLIP, MYO18A, MYO1E, MYO9B, MYOT, MYRF, N4BP1, NAA10, NAA20, NAGLU, NAT10, NAT16, NCAM2, NCAPD2, NCAPG2, NCBP1, NCKAP5, NCOA1, NCOA6, NDE1, NDNF, NDST1, NDUFA1, NDUFA10, NDUFA3, NDUFA5, NDUFA6, NDUFAF7, NDUFB5, NDUFV3, NEK7, NELFA, NES, NFASC, NFATC4, NFIB, NFIC, NFKBIA, NFS1, NFYA, NHERF2, NINJ2, NIPA1, NIT1, NKIRAS1, NKX6-3, NOL4L, NOS1, NPC1, NPNT, NRIP2, NRIP3, NSMCE1, NTM, NUCB1, NUDT2, NUMBL, NVL, NWD1, NXPH1, OAZ1, OCIAD1, ODC1, OGA, OGFRL1, OLFM1, ORAI2, ORC3, ORC6, OSGIN2, PABIR3, PACSIN2, PADI2, PAF1, PAFAH1B3, PAK4, PALM3, PCDH10, PCGF2, PCIF1, PCOLCE, PCSK6, PCYOX1L, PDCD6, PDE1C, PDE4DIP, PDGFRB, PDHX, PDIA2, PDZD11, PEMT, PER1, PFKFB2, PFKFB3, PFKP, PFN2, PGAM1, PHF13, PHF19, PHF21A, PHLPP1, PHYHD1, PIEZO2, PIGM, PIK3C2B, PIP4K2A, PIRT, PLAGL2, PLCL1, PLEC, PLEKHB1, PLEKHF1, PLP1, PLPBP, PLPP1, PLXDC2, PLXNB1, PLXND1, PNCK, PNOC, PNPLA6, POGK, POLA1, POLG, POMGNT1, POP5, PORCN, POU3F2, PPDPF, PPM1D, PPP1CC, PPP1R1A, PPP1R21, PPP4R3A, PPT1, PRAP1, PRDM4, PRDX3, PRELP, PREX1, PRKAG1, PRKG1, PRLHR, PROB1, PRR13, PRR3, PRRG1, PRTN3, PRX, PSD4, PSMB2, PSME2, PSMG2, PSTPIP1, PTP4A2, PTPN21, PTPN23, PUS1, PYCR2, QDPR, QTRT1, RAB29, RAB42, RABEP1, RABEP2, RABGGTA, RAD21, RAD51C, RAF1, RALBP1, RANBP3, RAP1A, RAPGEF1, RAPGEF5, RASGRP3, RASL12, RASSF3, RBM17, RBM38, RBPJ, RBPMS2, RDX, RENBP, RERE, RERG, RESF1, RFLNB, RGS11, RHEB, RHOQ, RIDA, RIMS1, RIPOR3, RMC1, RNF13, RNF130, RNFT2, RPGRIP1L, RPH3A, RPL15, RPLP0, RPS2, RPS6KA1, RPS6KA2, RPS6KA5, RPSA, RPUSD3, RRAD, RTKN, RTL8C, RUFY1, S100A1, S100A10, S100A14, S100A4, SALL2, SAMD1, SAMD11, SAMD4A, SAP30L, SASH1, SCG3, SCLY, SCYL3, SDF2L1, SDF4, SDHB, SDHC, SDSL, SEC61B, SEMA6A, SEPHS1, SEPTIN10, SEPTIN8, SERP1, SETD1A, SETD2, SFRP2, SFT2D2, SGF29, SGK1, SH3PXD2B, SHROOM4, SIGLEC1, SIN3A, SIRT1, SIRT5, SKP1, SLC22A15, SLC25A11, SLC25A18, SLC25A26, SLC25A37, SLC25A48, SLC30A1, SLC30A3, SLC35B1, SLC35B2, SLC38A2, SLC39A11, SLC41A3, SLC44A1, SLC45A3, SLC4A11, SLC4A2, SLC51B, SLC6A12, SLC6A9, SLCO3A1, SMAD2, SMAD7, SMARCA2, SMC1A, SMIM3, SMS, SMTN, SMYD5, SNRPD1, SNRPD3, SNRPE, SNUPN, SNX30, SOD1, SORT1, SOS2, SOX8, SP1, SPACA6, SPAG9, SPCS1, SPCS3, SPECC1, SPECC1L, SPIRE1, SPN, SPOCK3, SPP1, SPRYD4, SPRYD7, SRM, SRRM2, SRRT, SRSF4, SSC4D, SSC5D, SSR2, SSR4, SST, ST18, ST6GAL2, ST6GALNAC2, STAG1, STAG2, STARD13, STARD7, STAU1, STYXL1, SUB1, SUN2, SUPT6H, SUPT7L, SWAP70, SYNCRIP, SYNM, SYT5, TAC3, TAF1D, TBC1D24, TBC1D5, TBC1D8B, TBC1D9B, TCEAL5, TCF19, TCF7L1, TCP11L2, TCTA, TDRKH, TECTA, TEKT2, TEX2, TF, TFDP2, TFEB, TGFB1I1, TGFBR3L, THOC1, THOC7, THPO, TIMELESS, TIMM8B, TJP1, TJP2, TK2, TLCD1, TLE4, TLK2, TLN1, TM2D1, TM7SF2, TM9SF4, TMA16, TMA7, TMC6, TMCC2, TMCC3, TMCO1, TMED4, TMEM107, TMEM116, TMEM126B, TMEM14B, TMEM178A, TMEM184B, TMEM191B, TMEM191C, TMEM234, TMEM254, TMEM256, TMEM50B, TMEM59L, TMEM67, TMEM68, TMSB4X, TMUB2, TNC, TNFRSF18, TNS1, TNS3, TOX4, TRANK1, TRAPPC10, TREM2, TRIM45, TRIP10, TRMT1, TRMT9B, TSEN2, TSFM, TSPAN7, TSPOAP1, TUBB2A, TUBB2B, TUBB4B, TUFM, TXN2, TXNDC15, UBA52, UBE2V2, UBL5, UBR4, UBTD2, UGP2, UGT8, UHRF1, UIMC1, UNC13C, UNC13D, UNC5B, UPP1, UQCC1, UQCR10, UQCRC2, USP12, USP31, USP47, USP54, UTP6, VAT1, VDAC1, VDAC2, VENTX, VEZF1, VGF, VMA21, VPS25, VPS54, VSTM4, VWA5B2, WAPL, WBP2, WDR64, WDR77, WNK1, WNT10B, WNT8A, WWC3, WWTR1, YES1, YJEFN3, ZBTB12, ZBTB14, ZBTB34, ZBTB38, ZBTB44, ZBTB47, ZC3H12C, ZCCHC14, ZCCHC9, ZDHHC23, ZEB2, ZFP91, ZFR, ZFX, ZFYVE21, ZHX1, ZHX3, ZMYM3, ZMYM6, ZMYND10, ZNF143, ZNF169, ZNF300, ZNF318, ZNF334, ZNF33A, ZNF385C, ZNF404, ZNF438, ZNF442, ZNF488, ZNF528, ZNF549, ZNF571, ZNF592, ZNF608, ZNF609, ZNF621, ZNF644, ZNF652, ZNF664, ZNF687, ZNF69, ZNF704, ZNF706, ZNF71, ZNF740, ZNF77, ZNF792, ZNF845, ZNF850, ZNF853, ZNF875, ZNRF3, ZRANB1, ZSCAN18, ZZZ3

Column: 41467_2020_17405_MOESM8_ESM.xlsx-ROSMAP_DE_ceradsc-Unnamed_1
Caption: additional brain regions in the MSBB dataset, the superior temporal gyrus (BM22, Supplementary Data **5**)  Supplementary Data 5
Genes (92): ADAMTS2, ADGRF3, AKAP19, AKAP8, ALDH5A1, ANGPT1, ANLN, APLNR, APOBR, AQP1, AQP6, ATP5MC2, ATP5MJ, ATP5PB, ATPAF1, BAZ1B, BRWD1, CATSPERG, CHD4, CLCA4, CLEC5A, CMTM4, COL6A2, CPM, CRELD2, CSRP1, CSTF3, DCDC1, DDAH2, DENND2A, DNAJC19, DYNLT2B, ECE1, ELOC, EMP3, EPCIP, EXOSC7, FAM107B, GCC1, GFAP, GHITM, GIPR, HARBI1, HOPX, HSPA2, IGFBP5, IP6K3, ISYNA1, ITGAX, KANK2, KGD4, KIF13A, LAMTOR5, LSP1, LTF, ME2, MITF, MLANA, MXI1, NDUFB5, NPNT, PADI2, PFN2, PLXDC2, PRDX3, PSTPIP1, RPL15, RTL8C, S100A4, SAMD11, SDHC, SIGLEC1, SLC4A11, SLC6A9, SRRM2, SSC5D, ST6GALNAC2, SUPT7L, SYNM, THOC7, TMEM14B, TMEM234, TNC, TSPAN7, UNC5B, UQCR10, VAT1, VMA21, ZHX3, ZNF704, ZNF845, ZNF875
